Paper: PMC4920434
Source: Rummagene, which extracts columns of genes from supplementary tables. Genes are given as human symbols even where the study used another organism, and not in the table's order.

Column: pone.0158259.s012.xls-Gene_associated_to_survival-Gene
Caption: all genes including their detailed functional annotation according to DAVID database, is provided in **S4 Table**  List of probes associated with survival outcomes and their functional annotation.The list of 600 probes mostly associated with survival outcomes of ordinary-luminal patients is provided in the first data sheet. There are four types of genes: (1) the “up-positive” are over-expressed in ordinary-luminal patients compared to controls and their elevated levels are also correlated to worst prognosis; (2) “down-negative” genes show lower expression levels in luminal tumours than in controls and their decreased levels are associated with worse survival outcomes; (3) “up-negative” are over-expressed in ordinary-luminal samples compared to controls, however, their under-expression is associated with worse prognosis; (4) and “down-positive” are under-expressed in luminal tumour samples in comparison to controls, however, their elevated levels correspond to worse survival. The Log-rank survival test p-values indicating the significance of the stratification of patients into two groups of the same size by expression values of each probe, are listed in the fourth column. The Wilcoxon test p-values arising from the comparison between two major groups of ordinary-luminal tumours emerging from the hierarchical clustering, are listed in the last column. The functional annotation of each group of genes provided by DAVID is included in the sheets 2–5.(XLS)  Click here for additional data file
Genes (476): TIMELESS, MKI67, PPA2, RBM39, EXO1, NUF2, KIF2C, PRPF40A, SLC16A12, INPP1, FAM20A, THOP1, SERPINB1, ZNF341, GABPB2, DCAF7, AHNAK, PPP1CA, MCM10, RASGRP2, ZNF786, LSR, SPDEF, SSH1, CTPS1, SQLE, ASF1B, CDCA5, MARK2, KIF20B, ARHGDIA, TGFBRAP1, ANKRD36, TMEM132A, DNASE1L3, ZWINT, FKTN, SLC25A10, CENPP, GSK3B, HAUS2, E2F7, ZNF707, GMEB2, PAICS, CDS1, ABLIM3, METTL17, THYN1, ZNF655, WDR24, NUSAP1, FLRT2, AKT1, NR2C2, MAVS, ATXN2, FEN1, KIF23, CENPL, SLC52A2, KCTD9, RP2, AP2S1, CKAP2L, CENPA, TCEAL2, RPL26, STIL, INCENP, ANKRD36B, ZNF787, ICA1L, EPN1, ZNF799, KRT16, ICA1, MTARC1, TTC12, ZNF486, DYRK2, TMPO, CDC25A, WDR91, ADRB2, DCN, CDCA2, CENPM, RAB1B, RAD21, STEAP1, TACC3, BANK1, NSG1, PDE1A, ID1, MELK, SF3A2, CDCA8, BAGE3, TMEM97, LRRN3, CENPO, ABCF1, GABARAPL1, PLXNA3, ARID4B, P2RY12, ACAT1, KIT, JUP, SNRPA1, P3H2, RAX2, APPL2, DNAJC18, APOD, ZMIZ2, GMCL1, GUCY1A1, ANKRD30B, TTK, FAM110A, CXCL12, ATP2A2, ACSL5, CSNK1D, ZFPM2, PIP4K2B, CD2BP2, SAMD5, RNF213, MGAT2, CLDN8, FIBP, TBCE, ADCK5, APOE, PRC1, BBOX1, VAPB, LMNB2, DTWD1, COL22A1, HSP90AB1, CSNK2A3, HOXA9, PRKAG2, TXNIP, GPS1, SACK1H, VWA1, POLQ, PLA2G2D, MASTL, PREX1, RBPMS, ZFP91, PANX2, TTYH3, SPC25, E2F2, RAB30, ASAP2, PRR7, STAT5A, SDHC, OMD, C1RL, TRIP13, MRPL12, RNASE4, DCUN1D2, GJC1, PHF19, CA4, PPP2R1A, ARRDC4, DLGAP5, RAD51, TPX2, IL17B, STIP1, RLN2, ESPL1, DDX49, DPP3, STAB2, KDM5B, DDIT4L, ITIH5, SKAP2, EZR, S100A6, TRAF2, NOP56, PDE4C, CEP55, PLIN5, GNL3L, LAMC2, PDGFRL, CCNB2, CDT1, CCNA2, TUBB6, SMC4, ZNF544, SPC24, H4C3, DEPDC1B, AURKB, TCL1B, BUB1, PLSCR4, PBK, BLM, ATP6V0E1, TK1, PRP4K, VPS41, SC5D, PTHLH, LEPR, NCAPG, MAOA, CH25H, HMGA1, HBP1, MCM3, CELSR2, KLC2, SNCA, AZI2, HOXA2, HDC, KIFC1, OGN, ANKRD35, ZBTB9, PIEZO1, EEF1AKMT3, TRIM29, ADIPOR1, HABP4, USHBP1, RAB9B, ADRM1, PPP6R1, HSP90AA1, GNAS, SMG7, ASPM, FNDC4, PTP4A2, BNIP3L, PDCD7, UBL3, CENPE, IPO9, UBXN4, DCTN1, FARSB, PCLAF, COPS7B, CD59, CREB5, KIF15, LRFN5, CRTAP, MSRA, EHMT2, SGO1, NCOA1, MCRS1, PPARGC1A, ADHFE1, CCNE1, CEP350, TMC6, DRAP1, UBE2C, PMPCB, HMMR, RAB9A, TROAP, REXO2, CREB1, OSBPL1A, PNPT1, CDC25C, POLE, CILK1, NUCKS1, BYSL, AIRE, N4BP3, APOBEC3F, CD302, CWF19L2, UHMK1, TRIM4, SHMT2, MAGT1, DCLRE1C, PDSS2, CCNB1, TMEM184A, CSF2RA, ADRA2A, DBNDD1, PTOV1, POLM, PA2G4, ROPN1B, SRFBP1, GAPDH, TESC, FBXO4, CPQ, CENPF, EIF5, NDC80, ADAMTS5, CBX5, PIMREG, CRCP, ADAM8, KCNIP1, RAB3IP, CLEC10A, TBCD, CDA, UHRF1, UBE2F, EMP1, GTSE1, C1QTNF7, NAT1, ZNF471, PEDS1, KIF20A, ACO1, SAMD1, POLD1, GDI1, MACROD1, JAG2, CDCA3, AQP1, TOMM40, NFATC2IP, POLR3GL, AURKA, LRRC45, S100P, DNAJC27, FGD3, ATP6V0C, SMYD1, STAT5B, PROS1, ITM2A, CKAP5, PRKCA, SNRPC, RC3H2, TOP2A, DDX39A, SPA17, SUSD3, IGFBP6, PLPP1, YTHDF1, JMJD1C, LILRB1, HJURP, F8, CNIH2, SOSTDC1, IRF7, ISG15, STMN1, CDC45, CDCA4, CDO1, N4BP2L1, MCM2, DNAAF5, PRR11, SELENOP, SNUPN, GALNT3, YY1, SACK1D, ZNF223, NUDT18, TLCD5, STRN4, PLK4, CLASP1, GALNT15, ZNF660, RECQL4, LSG1, GSN, UBE2D2, MICALL2, HINFP, FBXO5, PTGS2, FBXL6, KIF4A, FOXM1, MYBPC1, LIN9, KIF11, SLC38A10, RNF39, DTL, PKMYT1, CDC20, RACGAP1, TMEM218, BBS2, SIAH2, IL18, HNMT, PTTG1, GSDMB, CERS6, WLS, DTWD2, CBX3, MND1, NEK2, XPO5, RRM1, DEPDC1, SMAD4, TENT4A, LPAR6, ORC6, RPP21, TRAPPC9, NKIRAS2, GUCY2D, KIF14, FOXO3, LETMD1, SGCB, CDC14B, DENR, USP46, UBE2M, SHCBP1, TAF12, COL4A2, CFL1, LCLAT1, LILRB3, TSPAN7, DIXDC1, DYNLRB2, RAD54L, MAMDC2, GSTM3, SSBP3, COQ10A, MXD3, SPRY2, KCNQ1, AHR, BIRC5, ARF4, HELLS

Column: pone.0158259.s009.xls-Sheet1-Gene
Caption: the PAM50 list of genes, used for subtype determination in the METABRIC data set (**S1 Table**)  The list of Illumina probes corresponding to PAM50 list.For each probe, the Wilcoxon test p-value reflecting the separation power between the luminal A and B subtypes, is listed in the fourth column. The absolute difference in mean log2-normalised gene expression values between these subtypes is provided in the fifth column. The density distribution function type is listed in the last column, based on the graphs shown in S1 Fig. Uni-modal functions exhibit only one maximum, while multi-modal show at least two distinct local maxima.(XLS)  Click here for additional data file
Genes (48): EXO1, KRT17, PHGDH, FOXA1, MAPT, KIF2C, CENPF, ANLN, MMP11, MYBL2, UBE2C, NDC80, TYMS, FGFR4, GRB7, RRM2, CEP55, KRT14, ERBB2, SLC39A6, CDH3, SFRP1, UBE2T, MYC, PGR, ESR1, BIRC5, FOXC1, MIA, CCNE1, BCL2, MELK, MDM2, MKI67, CDC20, TMEM45B, CCNB1, KRT5, NUF2, ORC6, EGFR, CDC6, ACTR3B, NAT1, BLVRA, PTTG1, CXXC5, MLPH

Column: pone.0158259.s010.xls-Luminal_A_against_Luminal_B-Separation_Luminal_A_against_Luminal_B
Caption: other subtype, when compared to control samples. All lists of probes are provided in **S2 Table**  The lists of Illumina probes mostly separating between luminal A and luminal B, basal-like and HER2-enriched subtypes.There are 3 tables provided in this file. The first data sheet corresponds to the analysis on luminal A and B subtypes. The first list of 10,000 probes was determined by means of Wilcoxon test p-values of the segregation between luminal A and B tumours combined together and controls. The second set of 1,000 out of the previously selected 10,000 probes, corresponds to those with the most separation power between luminal A and B subtypes. The last list (of 3 entities) reflects the genes, for which the mean expression of controls is located between those corresponding to luminal A and luminal B. The second data sheet has the same structure, but using basal-like tumours instead of luminal B. In the third table the results from an analogous analysis are provided, where the HER2-enriched subtype was employed instead of luminal B.(XLS)  Click here for additional data file
Genes (758): PRIM1, SAE1, GSN, ALAD, FAM107A, ETS2, ABCA8, SCARA5, PROS1, TNFSF12, SLC2A4RG, NR2C2AP, PSMD14, BLM, CCT5, CENPF, PCLAF, RNASE4, SGO1, NOP56, LRP8, MTHFD2, FMOD, CAV1, RANBP1, DPY30, CCNB2, PROM1, POLA2, SNRPD1, IL11RA, KIF18A, BRIX1, KIT, TROAP, SOX15, DUT, IGF2, RUNX1T1, MASTL, CPXM2, DEFB1, UCK2, ARHGAP23, CCT2, CNIH2, CENPK, SLC25A19, SNCAIP, TAGLN, COX6A1, OSR1, LPAR6, EMP1, ZNF385D, CKAP5, MRPS7, SLC7A5, SMC4, KRT6B, BHMT2, EBP, ELL3, CKAP2L, OAF, PAM, RAPGEF3, SVIL, ARID5B, RPS24, FAM171A1, DIAPH3, KNL1, RFC3, CYGB, FAM110D, CCNF, PCDH18, HSP90AB1, TNNT3, YDJC, FZD7, CHEK1, ABCA9, PTH1R, CCNA2, SLC19A1, ACKR1, MXD4, NCBP2, TPX2, SHMT2, WDR62, CD93, GAS7, PDSS1, LOXL4, SACK1D, PTPRM, GINS2, PSMB5, RAB7B, KIF23, PLAGL1, COMMD5, DDR2, FES, SPART, CENPM, PIF1, CCNE2, ROBO3, MAMDC2, KLK5, OLFML3, PEDS1, ZBTB4, KCNMB1, MAD2L1, CLEC3B, NAALADL1, CENPE, RFC4, PSMG1, ACTA2, UHRF1, GARRE1, CKAP2, MEIS1, FAT2, MRPL15, NXF1, FEN1, SPC25, CACYBP, HES6, SNRPF, PEAR1, HOXA4, SPARCL1, BOP1, MYOM1, LHFPL6, PLPP3, MAPKAPK5, TACO1, NFIX, CLEC1A, LUZP1, SEC61A2, KLK7, HSPA12B, CLCC1, DST, FANCI, RCAN2, IGF1, PSMC3IP, CAV2, MMRN1, ATAD2, ADORA3, ZCCHC24, HMGB2, COQ2, MXD3, FAM91A1, ORC6, ECHDC2, IL4I1, STIL, SAA1, AASS, MYLK, CYYR1, BIRC5, ME3, TNN, PAM16, E2F2, EGFR, PPP1R14A, OLFM4, LAMC2, TMEM47, CDCA4, EFEMP2, ZWINT, SRPX, CIP2A, GAPDH, MRPL17, ARL6IP1, SOX17, DENR, H3C3, EPAS1, DDX39A, EPN3, BRI3BP, KCTD12, LRRN3, CDC20, CYC1, WDR13, AQP1, PMP22, TOP2A, EGFLAM, DCN, CYBRD1, SOX7, FLRT2, ERCC1, PPP2R2A, ANXA8L1, PDGFD, FEZ1, SKA2, GNG11, KLHL29, TXN, SVEP1, ZBTB16, PBK, PDE1A, LMOD1, CENPN, JPT1, FXYD1, PCSK5, EXOSC4, CREB5, DYNC2H1, ANAPC11, HELLS, FBXL6, H2AZ1, RAB3IP, RBMS3, UBE2C, PGK1, ADGRA2, CLDN5, JAG1, GPR19, CSE1L, CCN2, TOMM40, CDCA5, NDC80, HEYL, COX7A1, DPP3, ECM2, CNN3, OMD, ARHGAP11B, POLD1, ZDHHC13, RASIP1, CLDN11, TACC3, MCM10, TEK, DEPDC1, ID1, CDCA2, PODN, CHAF1B, MYBPC1, RIPK2, STMN1, RPL8, CAVIN1, PSRC1, CDC45, FAM162B, PTTG1, ABLIM1, CCL15, HPRT1, RRM2, DHTKD1, NOL11, WDR12, YWHAZ, NEIL3, CPT1A, CAVIN3, SEMA6A, SRPK1, NCAPG, MFGE8, TGFBR3, LMNB2, CDT1, NDN, HMMR, ZNF219, FADD, RPL36A, PTPRB, CCDC92, BOC, LDB2, SLC27A1, PRC1, MRPS17, PSMD12, POLQ, IGFBP6, DLGAP5, MFAP4, TSPAN7, RGS5, MTFR2, SLIT2, GEMIN6, AURKA, SOD3, MCM7, TK1, INPP1, UACA, CDC6, DHDH, TMEM100, SNRPC, MRPS12, AKAP12, PDGFRB, RGL1, BYSL, MND1, OTULIN, EBF3, RIPPLY3, MRPL13, KIF2C, TDRD10, NEK2, ELOC, POC1A, BOLA2, KIFC1, ROPN1, MKI67, SPRY1, MMP28, RNFT2, CDKN1C, CEP55, GTSE1, TMEM178A, DAB2, FHL1, SYDE1, LRR1, FBLN1, CD300LG, C1S, RFC2, KIF20A, ECE2, TUBA1B, SOBP, KIF14, MCM2, POLE2, PLEKHH2, STIP1, MCM3, HSPA9, ACTG2, TMEM88, BRCA1, KIF11, CD248, TYMS, TUBG1, FREM1, FSTL1, CDCA3, TF, TBC1D7, PHF19, LRRN4CL, CDC25C, STK40, GAS6, PCNA, AKR1C3, ZNF395, FST, RAD51AP1, TMPO, TPM2, PDCL3, TMEM191B, TP63, FZD4, RFTN2, ARHGEF10, SPC24, ALDH1A2, TIMM23, PLAC9, RAD51C, KIF4A, FANCD2, ASF1B, TUBA1C, KRT14, ARAP3, SMC2, DTL, RERE, NR2F1, DYNC2I2, OLFML1, CPSF6, ENOPH1, MTFR1, WDHD1, NPR2, JAM3, C7, MOB3B, ZNF423, HOXA9, KPNA2, RPS6KA2, SPDL1, CDH23, NOLC1, STEAP2, ESPL1, MEF2C, DSG3, EHD2, UNG, SERPINB5, CDC25A, SLC2A12, MMP23B, MRPS23, TCF19, C1RL, GPM6B, PLP2, AK5, GPSM2, PPAT, XPOT, OGN, PGM5, APOBEC3B, LIN9, TSHZ2, PPL, TWIST2, ADAMTS9, DNAJC9, PRDX1, SLF1, JAM2, RNASEH2A, RPL13, DSC3, TIMELESS, SYNM, DIXDC1, VGF, H2AX, ZNF165, HOXA5, TCEAL7, SLC52A2, SORBS2, SQLE, TTF2, AHNAK, SLC39A4, ZFP36L2, MSRB3, ALYREF, WLS, LTBP4, BUB1, STARD13, LAMA2, PDZD2, PLSCR4, NLRX1, NISCH, RMI1, HSPB2, CH25H, ARHGAP11A, NCAPG2, PDGFRL, MRS2, EME1, CKS1B, HNRNPAB, INMT, CXCL12, MYH11, AKAP13, RDM1, SORBS3, PIMREG, DSCC1, KIF15, NUDT1, LAMB3, PNPLA7, SNRPB, LSM4, IRX4, CTDSP1, SOD1, KRT17, ESAM, IFI30, GPIHBP1, TMEM106C, CRY2, PPP1CA, TGFBR2, E2F7, ZWILCH, CCDC3, CNN1, ABCA6, TINAGL1, CKMT2, ZC3H12B, GALNT15, ADRM1, PPP3R1, RUVBL1, ZKSCAN7, CD34, SLC25A37, PGAM5, TCF7L2, GABPB2, ACTL6A, TGFB1I1, PAICS, ERCC6L, RASL12, POP1, FKBP4, NSG1, KIF20B, BUB1B, FBLN5, OIP5, HSP90AA1, ADH1B, CAPN11, STK26, TTK, AURKB, RHOJ, CCNB1, PAMR1, PYCR3, DPYSL2, RGMA, CDO1, CDCA8, ALDH1A3, MPHOSPH9, ECT2, HSPB6, COL17A1, TGFB3, RECQL4, FNDC4, LEFTY2, MELK, UBE2T, CRIM1, GABRP, BHLHE41, PHLDB1, MACROH2A1, TCEAL2, RAE1, HJURP, MRGPRF, KRT5, SCN4B, CDC42EP5, ENY2, TIMM17B, CDC14B, NUSAP1, DSN1, STOX2, STAC2, CAVIN2, WNT11, SERPING1, BNC2, KIF13B, CDKN3, VRK1, EXO1, MEIS2, FBLN2, MALL, ADCY4, SPRY2, P3H2, LMNB1, PKMYT1, RAD54L, DEPDC1B, TNS2, PIK3R1, CDC7, IL33, BARD1, FOXM1, CTPS1, CAPN3, ANXA8, SHANK3, CENPU, NME1, SEH1L, PPM1F, VWF, CD59, PRIM2, LRRC45, RECK, MSRA, TSHZ3, MSH6, XPO5, SOX18, INCENP, UFD1, IL17D, SPARC, USP38, CX3CL1, CASQ2, SLIT3, DPT, CHST3, SLBP, PDE9A, FLNC, CCDC80, NTRK2, SYN2, NOTCH4, TCF7L1, RBM5, ABCB1, PTGES2, SLC38A10, MCM4, CCNE1, MRPL12, CFH, PLEKHA4, THOC3, SOSTDC1, FERMT2, SNRPA1, ANKRD35, SORBS1, SH3D19, MEOX1, COX17, CENPO, CSRNP3, FBXO5, FAM149A, NUF2, LIMS2, CKS2, PELI1, CSRP1, DARS2, ZBTB20, RPL29, CBX7, SFRP1, EBF1, ANLN, EZH2, TMEM97, PSMA6, PRICKLE2, RACGAP1, PLK4, TMEM43, TIMP4, TRIM29, ADGRL2, COX5A, SAMD5, FMO2, PFDN6, TRIP13, ESRP1, POLR3GL, CLEC14A, CCDC8, RPS15, OPRPN, ARFGEF1, SOX10, CDH5, GRPEL2, FOXC1, ASPM, FLVCR1, COL14A1, IL17B, MTERF3, RRS1, PELI2, PDE7B, ACOT7, REEP6, TBC1D31, PLPP1, PRR11, NME1-NME2, MCM6, TLCD1, SCGB3A1, C1QTNF1, GUCY1A1, CENPL, KLK6, CENPA, SUV39H1, HPSE, AK3, NUDT5, DLK2, GNG7, CRYAB, LEPR, PHYHD1, F3, LPP

Column: pone.0158259.s010.xls-Luminal_A_against_Basal-like-Separation_Luminal_A_against_Basal-like
Genes (745): YIPF1, P2RX4, NDUFA9, NUDT1, CENPL, PDXK, RORC, ANG, ADCY9, MCM6, SIAH2, CEP55, NMU, AURKB, H2AJ, TBPL1, GPR19, TRIM8, NOSTRIN, BCL2L12, CIB1, AGR2, BBS4, CCDC68, STIL, ATAD2, GMPR2, TSPYL5, CDC25C, APH1B, CYB561D2, HMGCL, XPO5, CDCA5, UBE2C, MOAP1, TMEM62, CPLX1, TNFRSF21, SLC7A8, LASP1, IL32, RMND5B, LRP8, SLC49A3, HSD17B4, REPS2, ASPM, KIF14, SLC9A6, FBXO5, ERCC6L, NINJ1, TPX2, YARS1, STK38, TENT4A, SRD5A1, CDCA3, FAM174A, LFNG, AGR3, DNAAF11, MDP1, PSMB2, HDAC2, LSM2, AR, ZBTB4, BCAM, AMACR, MSN, CA12, CENPN, PKP1, GALNT6, PIF1, TRIM2, CEACAM6, TMBIM4, CCNB2, MAGOH, HMGA1, CDCA2, UCK2, SELENOT, POLQ, RET, CHEK2, FAM110B, SLC25A19, REEP6, PI3, RGS5, CXCL10, ABCF1, NPAS1, AGTR1, NUDT5, SYTL4, KIF23, TSPAN33, BCL11A, AKR7A3, MCCC2, FANCD2, KIF13B, BCAS4, ECE2, ACSL4, NFIL3, SH3BGRL, ZNF703, DUSP28, ARHGAP22, EXO1, PRLR, TFDP1, ZMYND10, CDC20, NPNT, STEAP2, IRAK1, MTERF3, MRAS, TTYH1, FAAH, SKP1, GPSM2, HACD1, LRRC46, BOP1, FANCI, KIAA0040, FBXO38, FYCO1, CCNE1, TAP1, SPG11, CST2, SNRPC, TK1, NUP50, DEPDC1B, E2F4, YOD1, PRICKLE2, NSMCE1, KIFC1, FBXO15, UBL3, TAP2, PRRT3, CDC123, UTP11, DHRS12, CKAP2, TCEAL1, CHAF1B, RNASE4, RETREG1, H2AZ1, SRPK1, RALGAPA1, EIF4E2, RIPK4, FOXC1, ZNF552, CENPF, CYB5D1, MATN3, BMP4, IGBP1, NMT2, SLC67A1, LEO1, NEDD4L, ELF5, PFKP, UHRF1, UCHL5, TMC4, ZWILCH, FAM174B, HMGB2, ROGDI, TYMS, TUT4, TROAP, TRAK1, HEXIM2, NPRL2, RTN4, ELAPOR1, E2F2, CCDC86, NEK11, ZNF446, MFGE8, RALGPS2, RPP40, CHRD, CAD, ERGIC1, POLR1C, MINDY1, SLAMF8, SMC4, HCFC1R1, HACD3, LONRF2, IVD, MAGED2, TENT2, INCENP, NEIL3, NPDC1, TCTN1, RAB30, EEF1A2, MTHFD2, RASA1, ZBTB16, CDCA8, KIF15, RGL2, STOX2, CBX2, PLK4, BIRC5, UQCRQ, DSCC1, CCL8, ACOX2, KDM4B, LRBA, SLC16A6, FAF1, LDHB, PGK1, ADGRB2, ANKRD30A, CACNA2D2, RSU1, ABAT, PRC1, ROPN1, E2F7, ARL5B, FLVCR2, GART, POLD1, REEP1, CENPA, NUDT16L1, COA3, RAD51AP1, SFXN2, NOTCH1, MUC1, HOXB2, TMBIM6, FSIP1, LIN9, PLCG2, DCDC1, GLRB, UGCG, LRRC56, SYT9, SLC2A10, IGF2BP3, SPR, TMEM178A, RGMA, AGTPBP1, MED30, PTPRT, IFRD1, UBXN2A, ANLN, SPC24, SAP18, VAV3, DDX19A, LRFN2, CHMP2A, FOXM1, PIGT, NR2C2, ECHDC2, GSTM3, ETNK2, KLF11, KIF4A, RACGAP1, CYB5D2, FBP1, RAB11FIP3, MAPT, WDR19, TUBB, NT5C2, PTDSS1, TRIM3, MCM10, NUP93, IQCH, GALNT10, PNPLA7, SMC2, CPEB3, PGR, CTDSP1, BRIX1, CDCA4, PRR13, GPR160, PALM, IGF2BP2, ANKRD11, ZFP2, RBKS, GHDC, TCF19, NCAPG2, WDR43, ABLIM3, KCTD6, DPH2, NME5, CHMP4B, TCEA3, STMN1, NUF2, KLHDC9, CTNNA1, TMEM63C, PSRC1, DDX39A, FBXL5, TMEM9B, PDCD6IP, ARSG, SLC40A1, PCBD2, FOXA1, ATOSA, CREB3L4, EXD2, PEX11G, CCDC106, PCSK4, NCAM2, RBMS1, GP2, PSAT1, LRG1, ARHGAP11B, RAD54L, COQ7, CHCHD5, IRS1, SLC7A1, ARHGAP21, HSPA14, DOCK7, GNPTG, FAM91A1, SCUBE2, PHGDH, CAPN13, NCK2, ALYREF, EXOC6, CIP2A, SUSD3, UBE2T, PTP4A2, WDR77, NECAB3, UCN, TUBA1C, EVL, TMEM205, AP1G2, ANTKMT, RUNDC1, RAPGEF3, GPM6B, FZD9, KIF11, TRMT11, TSPAN13, DACH1, PHF19, MRPL15, PIGQ, P2RY6, SOWAHA, ZBED4, GATA3, SLC2A6, GAMT, SYT17, ACOT4, TRIM47, PTGER3, TOP2A, ACVR1B, GREB1L, TEX264, NAT1, APEH, ACTL6A, TFF1, MCM4, DIXDC1, NDC80, B3GALNT2, PDSS1, GTSE1, NFE2L3, TSC22D3, PURA, SLC35F2, F7, C4B, BTG3, KIAA0319L, CD2BP2, GABRP, RAP2A, DEPDC1, H2AX, NFIB, HHAT, ADAMDEC1, SIL1, RTN2, MAD2L1, FABP5, ITM2C, CKS1B, FAAH2, FGD3, NHERF1, ARL1, NCOA7, NAE1, HSPA2, IQCK, MARCO, DNAI7, SPDEF, STK32B, FABP7, CFAP70, DHCR7, DIAPH3, SPC25, HJURP, TGFB3, APPL2, MSH6, CENPE, COG2, CYBRD1, GBP5, SGO1, PGAM5, EPS8L1, RAB26, GFRA1, TACC3, MCM7, PRR11, SCCPDH, PLA2G10, NUSAP1, FMNL2, TMPRSS6, NCBP2, HDAC11, CERS2, LIMA1, RSPH1, CERS6, DNAAF19, PSMG1, EZH2, KIF2C, DUSP4, GGH, AHNAK, CDKN3, CYP21A2, TOX3, GPRC5C, PHYHD1, NECTIN2, PRR15L, VARS1, ABCG1, IFT140, TUBB6, LCMT2, DLGAP5, KIF20B, PRNP, CALCOCO1, SIRPA, SREBF1, CMTM7, AURKA, MCM3, TMEM115, MMGT1, SFT2D2, CAPN9, LGALS8, ATP7B, BAIAP2L2, HMMR, DYNLRB2, LTC4S, ASTN2, METRN, RDH10, SYBU, PPP1R3C, CCNY, AARS1, RAB17, CCNA2, USP6NL, DIO1, CDK6, P4HTM, SIGIRR, ERBB3, PMP22, TNS2, OIP5, NFIA, HPN, CEBPB, CDC25B, BUB1, MTFR2, PKIB, PIMREG, TPRG1, ICA1, WDR12, SLC44A4, LDHD, PPM1G, DNAJB11, ALAD, CRY2, IGFALS, EEIG1, SHMT2, CLCC1, MID1, IL34, PLIN2, EPB41L5, DHX38, IMPA2, ZNF688, UTP4, NDRG1, CMBL, MCCC1, PELI1, EIF4EBP1, MASTL, ABCA3, EVA1B, PKMYT1, RPL13, FNIP1, FGFBP1, RFC4, ZNF467, DNALI1, ORC6, RANBP1, CPD, RIPK2, TJP3, CHST15, CARD10, ENPP5, ROPN1B, XBP1, PKHD1, LPIN1, ZNF385A, SEH1L, PDIA6, TCF7L1, FAM234B, CHST3, KCNK12, KPNA2, SNRPA1, NCAPG, ESPL1, FUT8, YBX3, CXXC5, TIMM8A, DNAJC12, ODC1, MCM5, ESR1, LMO4, RFC3, GSTP1, TOMM40, NASP, MKI67, APOBEC3B, BLM, TBC1D7, TSPAN1, SNAPC2, TTK, SEC16A, LMNB2, ITPR1, SLC43A3, POLR1E, BCDIN3D, GPT2, CTPS1, ANXA9, MELK, UBE2E3, PBK, RPL36A, MRPL11, ELK4, MEIS3, TTF2, CDC45, CHEK1, KNL1, VIPR1, KATNIP, CSAD, FOXN2, TKFC, NUP153, DNAJC9, FAM171A1, ST8SIA6, FBXL16, PIM1, BYSL, SENP5, PPP1R14B, SLC7A2, KIF20A, G6PC3, SPDL1, PER2, MLPH, EGFR, LAMP3, UBE3A, PRRG1, RAI2, MND1, PLEKHG1, CKAP2L, CDC25A, TBC1D9, TMEM219, ZNF462, MMEL1, NME3, CDT1, MYO6, CKS2, HAUS8, POP1, TESMIN, TRIP13, SACK1D, CENPO, LRRC51, PRRG2, POLD4, CCDC24, CHD7, CDC7, KIF1B, MICAL2, SLTM, CYB5R1, FEN1, BCL2, WBP1, CENPM, CRIP1, ATL3, IL4I1, NEK2, CERS4, FLYWCH2, ADCY6, KIF18A, HCAR1, BCAS1, CIAO2B, KPNA4, LMNB1, GAPDH, TPI1, TFF3, STARD10, DHX29, ILF2, PLPPR2, TUBA3D, UGP2, ZSCAN32, RNF145, MCM2, SEMA3F, PRDX4, POLR2D, ZCCHC24, PTTG1, KCNK6, GATAD2A, HDGF, DEGS2, SLC7A5, SESN1, CCNQ

Column: pone.0158259.s010.xls-Luminal_A_against_Basal-like-Probes_for_which_Luminal_A_is_not_located_between_controls_and_Basal-like
Genes (306): CHMP4B, FAAH, KLHDC9, IGF2BP2, IQCH, NCAM2, TMBIM6, SEMA3F, KIAA0040, LRRC51, POLR1E, ELAPOR1, FABP7, GALNT6, AGR2, CHD7, ACOT4, SYTL4, RGL2, CHST3, SNAPC2, LDHB, TBPL1, ZNF446, PIGT, IGFALS, CYB5R1, GPR160, CDK6, GATA3, XBP1, IGF2BP3, FAM174B, TRIM2, BAIAP2L2, TSPAN1, DYNLRB2, ACOX2, CERS4, FOXA1, COQ7, SKP1, CXXC5, TBC1D9, SLC40A1, UGCG, SLC7A2, LPIN1, SLC43A3, MARCO, HOXB2, TRIM3, ABCA3, DNALI1, FAM234B, CERS6, PIGQ, SOWAHA, AGTPBP1, NAT1, TUBA3D, RET, FZD9, ST8SIA6, TMPRSS6, SCCPDH, CCDC106, RAB17, PPP1R3C, FBXO15, GLRB, TPRG1, DUSP4, KDM4B, EPS8L1, RALGPS2, NPNT, PTP4A2, F7, SLC49A3, PLPPR2, ESR1, CCDC68, DDX19A, RSPH1, ETNK2, CMBL, CHST15, ZNF467, CYP21A2, SYBU, GPT2, SUSD3, YOD1, TAP2, ARSG, ADCY9, UBE2E3, TSPAN13, RETREG1, DEGS2, DHX38, VAV3, KIF1B, ANXA9, ZNF703, CEBPB, ACVR1B, MSN, TMEM63C, FOXC1, KIF13B, STARD10, SFXN2, DACH1, REEP1, PGR, DUSP28, RDH10, AKR7A3, ERBB3, IGBP1, AP1G2, WDR77, TFF1, SPDEF, RUNDC1, CRIP1, NME5, FABP5, MAPT, ROPN1B, WBP1, TMEM205, NPDC1, SEC16A, PLCG2, TUT4, SCUBE2, LONRF2, ANKRD30A, LRRC56, SIGIRR, TMBIM4, ABAT, ROPN1, FAM174A, RAP2A, AMACR, ICA1, GREB1L, HSPA2, TTYH1, TCF7L1, EXOC6, PSAT1, PDXK, HACD1, RTN2, TRAK1, TRMT11, USP6NL, CHRD, NEK11, LCMT2, KIAA0319L, TGFB3, LRG1, IFT140, TMEM115, IQCK, REEP6, SYT17, AGR3, ELF5, MOAP1, HMGCL, HCFC1R1, GSTP1, NASP, TFF3, TMC4, CA12, CAPN13, IVD, FUT8, NDRG1, MINDY1, EXD2, TOX3, LRFN2, TCEA3, SYT9, GHDC, DNAI7, CAPN9, HHAT, UBXN2A, PTPRT, GAMT, UCN, DIO1, RBKS, ODC1, NCK2, EVL, GMPR2, TMEM9B, KCNK6, ZNF552, RAB11FIP3, TCTN1, CHMP2A, MCCC2, UTP4, DCDC1, SLC9A6, STK32B, FAM171A1, EEF1A2, PI3, PLA2G10, MDP1, MAGED2, SELENOT, GPRC5C, BCL11A, COA3, BTG3, FGFBP1, PHGDH, GFRA1, RAB30, ANKRD11, TSPYL5, CMTM7, BBS4, RIPK4, BCAM, TENT4A, SREBF1, GP2, KCTD6, PLEKHG1, CYB5D1, GABRP, ZNF688, TMEM62, EVA1B, RORC, ZMYND10, IL34, LMO4, BCAS1, PEX11G, SH3BGRL, ITM2C, MMEL1, CCDC24, SPR, ZNF385A, KATNIP, CACNA2D2, LRBA, NME3, FSIP1, SLC44A4, ZNF462, GALNT10, ENPP5, MEIS3, SLC7A8, IMPA2, PKP1, NUP153, P4HTM, FBP1, NAE1, FAM110B, PCSK4, AR, MID1, SPG11, SLC16A6, DNAAF11, LFNG, DNAJC12, CIAO2B, APH1B, LASP1, C4B, NPAS1, SIL1, MICAL2, TCEAL1, DNAJB11, E2F4, NT5C2, ERGIC1, ASTN2, H2AJ, SLC2A10, MLPH, CHCHD5, PFKP, ATP7B

Column: pone.0158259.s010.xls-Luminal_A_against_Her2-enriched-Separation_Luminal_A_against_Her2-enriched
Genes (774): TMEM9B, SLC19A1, TMEM132A, CALR, STIL, SRD5A1, MEIS3, RPS6KB2, CPLX1, CKAP2L, PIMREG, ST8SIA6, MANBAL, MDP1, ZNF311, COA3, PABIR1, OMA1, MYH10, ADRM1, IRS1, SIN3A, SMTN, FBP1, ABTB1, ZBTB4, XPO5, ASTN2, PLAUR, NEK6, ERO1A, SCCPDH, KIF20B, IGFALS, HMGA1, CNIH2, PAK4, KCNK12, SNTB1, NPRL2, MCM10, DYNLRB2, KPNA2, HMMR, ZFP2, PUS1, TLE1, RUFY1, CCNB1, CBX7, AGTPBP1, STIP1, UBXN2A, MAG, KNL1, ZWINT, KIF20A, NPEPPS, KIF11, CYB5D2, PPM1J, IFT140, PDCD6IP, SLC16A3, CIP2A, ALAD, PTP4A2, STX3, NAA38, ASS1, PCDH19, TMEM208, CFAP70, PMM2, CA12, CFL1, MRPS30, QPRT, FLAD1, CTSZ, SOX11, SLC52A2, SLC7A5, NIBAN2, IP6K1, ALDH1A3, GAMT, STAT5B, LPIN1, LAMP3, IL6ST, TIMP4, TENT4A, TK1, ETFA, BCL11A, TGFBR3, TUBA3E, CENPU, CGGBP1, AFTPH, ASCL2, FAAH, RCC2, ICOS, LRP8, ANKAR, MRPS17, SBF1, MAPT, CTR9, RECQL4, PRR11, E2F2, GTSE1, PIGA, DNAI4, MAP2K3, DEGS2, GALNT16, FSIP1, COG2, RTL8A, UGCG, CENPM, GHDC, DTX2, TPRG1, TNFRSF21, RUNDC1, TCTN1, FAM89B, CCND1, BLM, RPP40, CLIC3, OTULIN, EPHB6, PPP1R3C, ZNF703, KIFC1, HEXIM2, SYTL4, DNASE1, G6PD, EZH2, TACC3, RAB30, MSMO1, SORBS1, ZNF621, SRPK1, LRRC56, DNAAF1, PLSCR4, H2AZ1, PSD3, POLR3GL, CENPO, TMEM219, SPARCL1, NABP1, RBP7, ARMCX4, PIGH, LYPLA2, GPR19, PEDS1, MTFR1, CDCA8, NCAPG, CACNA2D2, LAMA3, AXIN2, S100A9, RANGAP1, PGR, BNIPL, KIF23, MYO6, DNLZ, ABAT, ERBB3, BCAT2, CORO1B, TRIM4, ARL5B, CHD7, UBE2C, HMGCL, NPAS1, CTSF, SORBS3, DHTKD1, UBE2T, WDFY2, RAD51AP1, KCTD6, SACK1D, SEMA6A, VASN, SMAD4, RAD54L, VMA22, SIAH2, PDGFD, SYT9, RFC4, ARSG, TMPRSS6, PLK4, SLC35E3, RHBDL1, GPRIN1, GLT8D1, ECE2, SRI, KLRG2, ARMCX2, AIFM1, B3GALNT2, OSBPL1A, CENPE, PIGT, ARHGAP10, RSBN1, ECT2, COX20, NTRK2, RTN1, MINDY1, ADHFE1, DOCK1, SH3BGRL3, OIP5, RALGAPA1, DICER1, CDCP1, CRIM1, CHFR, LONRF2, PITPNM1, STARD13, CCNQ, FOXA1, RARRES1, PRC1, ZC3H10, KIF4A, ZNF219, ESD, BCL2L2, GMPR2, NUP50, ICA1L, PAX9, EXOSC6, LMAN2L, NOVA1, ERCC1, MAP2K4, PRKX, AGR3, GSK3B, EML4, GGCT, FNIP1, GMIP, RIPK4, DEPDC1B, ZBTB20, PDIA4, PRDX1, C4B, FBXL2, RSPH1, ANXA9, CHPT1, HMGCS1, GPRASP2, ADGRB2, HEBP1, DPP3, RTN4, RGS5, RRAGB, NAP1L5, NME5, GTF2IRD2, ADAMDEC1, PHYHD1, HNRNPAB, NINJ1, PHGDH, ERCC6L, GPT2, PLEKHA4, ZDHHC12, COMTD1, N4BP2L1, TBC1D7, F8, NCK2, PGAP3, TBC1D31, MLPH, ZBTB47, CIAO2B, PI3, ST14, GPIHBP1, PTTG1, SLC2A4RG, LRRN2, GABRE, MKI67, AADAT, ERBB2, NEK11, ZMYM6, SRSF5, DNAAF19, ASPM, SKAP1, CXXC5, CCNE1, TUBG2, MXD3, SLAMF8, GLRB, SLC6A16, CXCL9, FGD3, ANKRD22, CSNK1G3, TNFSF12, MOAP1, MCM6, AKR7A2, ENPP5, RBM5, NCAM2, CHEK1, STH, NUTF2, BEX1, ARRDC1, ISG20, GATAD1, TSG101, SNX8, MED28, IL4I1, DIP2A, SNX24, PPP3R1, NACC2, SIGIRR, VAMP2, SLC35H1, MYO1G, CC2D2A, SUV39H1, PDZD2, PIR, GATA3, RPGR, YARS1, DDX39A, TTK, PHF3, PRDX4, ZNF25, ANG, MCM4, FASTKD4, CENPN, GAPDH, AURKA, SLC29A4, LTA, CTPS1, DNAAF11, POLB, MCM2, CDCA3, SCO2, AGGF1, ADM, DCAKD, CD163L1, IQCK, IDH2, RPL13, BCAM, CFB, TBC1D19, RASA1, TMSB10, CCNA2, MANF, CENPL, NSDHL, NMNAT3, SLC44A1, NUSAP1, ZNF552, PMP22, BYSL, IRS2, PRELID1, ACSL1, STK32B, PPM1G, CEP68, CCNDBP1, FAM234B, NEK2, SLC35A2, PGK1, PSAT1, AK5, NEIL3, B4GALT5, ALG3, HAUS8, TROAP, FANCI, APOC1, CHMP4B, VARS1, CCNF, PEX13, MTFR2, ME3, ADAM15, ESR1, NSD3, CCNE2, NT5C2, STX1A, EGLN2, PPP2R2A, CLASP2, C5, CDC25A, NISCH, TCEAL1, F2RL3, PGM5, KCNE4, TMEM51, PMAIP1, PDCL3, ERN1, NUDT1, CRY2, ZNF512, ADCY9, H2AX, POP1, CBX2, FBXO38, HCFC1R1, GSDMB, P4HTM, RALY, GPER1, APBB3, NDC80, KIF13B, SLC27A1, LETMD1, GLCE, BTRC, ATL3, TFF1, DNAJC3, MTHFD2, HJURP, BCL2L12, CEBPB, CENPA, SLC2A6, CYB5D1, TPD52L2, BCL2, LIME1, SLC37A1, CAMP, PCP2, TPX2, TKT, CSAD, TRIB3, KDSR, DCDC1, ELP2, PYCR1, FAAH2, XBP1, CCNB2, CDC45, PEX11B, PKMYT1, CSK, ATP2A2, UHRF1, VGLL1, PSMG3, RNASE4, ORC6, TMBIM4, DBNDD1, TENT2, POLQ, GATAD2A, SREK1, JPT1, ACTB, ARHGAP19, TMPRSS3, ALDH3A2, INCENP, DLGAP5, SLC7A8, APPL2, TIMELESS, CIAPIN1, BECN1, GBP5, GOLPH3L, PHF2, CD2BP2, CORO1C, SFXN5, RACGAP1, GRIA2, FBXL5, EIF4E2, AIM2, ABLIM3, TLCD5, DBNDD2, DDX19A, ANLN, FANCD2, TNS2, FABP7, SUSD3, SPC24, ZNF341, MCCC2, ZSCAN26, CDCA2, CHCHD5, IFI30, MELK, ARNT2, RETREG1, DYNC2H1, GPR162, YIF1B, SH3BGRL, ATRIP, SDC1, P2RY6, REPS2, DIXDC1, HSPA14, NUDT12, RAI2, ZDHHC17, CXCL10, MID1, ITPR2, FOXM1, SSBP4, CD302, KLHDC9, PARD6B, TBC1D9, FLVCR2, CRBN, CDT1, TBC1D24, AVL9, CLIC6, S100A13, CCDC68, DYNC2I2, IL21R, ARPC5L, PGAM5, EXOC6, APOOL, FBXO5, E2F4, CEP55, SFXN2, USP6NL, HHAT, DSCC1, CENPF, CCDC106, CALCOCO1, CHST15, CUTA, TCEAL3, CKAP4, SRM, LPAR2, PDSS1, NDRG1, ARV1, PIF1, B3GNT6, MTA2, FEN1, MR1, UTP4, CASP3, KDM4B, EVA1B, GFRA1, CLK1, NME3, CDKN3, TMEM115, SNX1, MCM5, PCM1, S100A11, DHX29, GUK1, RNF145, FAM110A, KIF15, GREB1L, RIPK2, MFAP1, KLHL12, CDC42EP1, PSPH, ZYX, C2CD4A, SLC38A10, MATN3, ZNF30, MYB, LMNB2, USP39, EBP, TMEM145, GM2A, DESI1, SERPINA11, BUB1, RBKS, TOR1AIP1, HMGB3, GPSM2, ITPR1, AGTR1, DEPDC1, CCDC24, DRC12, CYBRD1, DSN1, COX6C, SPC25, CPQ, FZD9, MAGI1, POC1A, ORAI3, FAM174A, TOMM40, EIF4E3, SCUBE2, STMN1, AURKB, FAM149A, SLC7A2, TDO2, LANCL1, HES6, DNAJC12, WDR19, HPN, RANBP1, TSHZ1, CHST10, ARMCX1, NAT1, TMC4, UCP2, ESPL1, EIF4EBP1, ITM2C, COQ10A, TUBA3D, SYBU, TRAK1, KBTBD4, KDM3B, SMAD5, ZMYND19, NAGK, FBLN7, LIMK1, OVOL2, SNAPC2, TMC6, ARHGEF10, IFT38, PTPRT, EXO1, KIF2C, DIS3L, RAB3IP, RRP7A, DHCR7, PTCD2, FDPS, CCDC74A, CCDC25, PPP1R14B, TRIM8, MND1, RAB17, AHNAK, ZMYND10, ZNF446, CHRD, VAV3, IK, ADM2, ASB13, HDAC11, TRIP13, GSTM2, DNAJC18, CDC20, GRK6, TNFRSF4, TESMIN, DNM2, BIRC5, SLC25A18, P2RX4, SGO1, PHF19, PHLDA2, GFUS, GCHFR, TCEA3, LMNB1, EVL, C2CD4B, SHMT2, RPP25, TTYH3, ZNF395, CDCA5, ZNF174, PPP1R10, DACH1, DHX38, TMEM218, UFD1, CLUL1, MAGED2, ASF1B

Column: pone.0158259.s010.xls-Luminal_A_against_Her2-enriched-Probes_for_which_Luminal_A_is_not_located_between_controls_and_Her2-enriched
Genes (121): CD163L1, BTRC, CYB5D1, IFT38, PTPRT, SYTL4, PCP2, BNIPL, RTN1, P4HTM, NT5C2, DNAJC12, ARSG, ASB13, ASS1, GAMT, NEK11, PHGDH, RARRES1, VASN, PIGH, GATA3, TBC1D9, CCDC106, SYBU, SUSD3, GFRA1, SLC7A2, TBC1D19, ITM2C, DBNDD2, GRIA2, IFT140, CLIC6, BECN1, EVL, SH3BGRL, TPRG1, GLCE, TCEAL1, FAM174A, ESR1, MAPT, VMA22, SNTB1, GREB1L, AGR3, DACH1, TCTN1, GLRB, AKR7A2, PSD3, CCDC74A, PARD6B, SCUBE2, ERN1, MAGED2, UTP4, ADCY9, ASTN2, COX20, CA12, NME5, LMAN2L, TLCD5, GHDC, IL6ST, SNX24, EPHB6, PTP4A2, ETFA, MDP1, TLE1, TRAK1, KLHL12, CACNA2D2, TPD52L2, CHFR, EML4, S100A9, KBTBD4, CHST10, SERPINA11, AADAT, FABP7, DHX29, S100A13, GSDMB, CHMP4B, SLC25A18, RUNDC1, USP6NL, CDC42EP1, SYT9, TMBIM4, PGR, ST8SIA6, NAT1, DCDC1, CIAO2B, SBF1, RETREG1, TUBA3D, GLT8D1, KCTD6, TSG101, CHRD, VGLL1, LONRF2, HMGCL, KIF13B, CCND1, ARMCX2, SCCPDH, TFF1, PSAT1, MOAP1, TCEAL3, STK32B, ELP2, PPP1R3C

Column: pone.0158259.s013.xls-Sheet1-Gene
Caption: referred to the nine Affymetrix probes mapped from the top ten set, listed in **S5 Table**  List of Affymetrix probes defining the molecular signature of patients at risk.The list of nine Affymetrix probes mapped from the top ten genes defined in the Illumina platform, delineating the molecular signature of patients at risk, is provided in this table.(XLS)  Click here for additional data file
Genes (9): TROAP, FOXM1, KIFC1, UBE2C, POLQ, MCM10, HJURP, NCAPG, AURKB
